Paper: PMC8272021
Gene lists read by software from the paper's tables and supplementary files (Rummagene). Names were converted to human gene symbols, whatever the organism studied; row order is not kept.

Column: main.pdf-7-No; main.pdf-9-Function
Genes (10): ATP5PF, F10, F11, F12, F2, F3, F5, F7, F8, F9
